Gene lists read by software from the paper's tables and supplementary files (Rummagene). Names were converted to human gene symbols, whatever the organism studied; row order is not kept.

Genes (978): AARS1 ABCA9 ABCD3 ABHD17C ABLIM2 ACAD8 ACHE ACLY ACO1 ACOT8 ACSM5 ACTR5 ADAMTSL5 ADCY1 ADGRL2 ADGRV1 ADIPOR2 ADPGK AFF1 AFMID AGAP1 AGPAT4 AHNAK AHSA1 AKR1C1 AKR1C3 ALDH18A1 ALDH2 ALG2 ALPK1 ALPK3 ALS2 AMER1 AMMECR1 AMZ1 ANKRD2 ANKRD20A1 ANKRD27 ANKRD36B ANKRD45 ANKRD65 ANKS1A ANXA2 AQP10 AQP3 ARCN1 AREL1 ARHGAP23 ARL17B ARNT2 ARPP19 AS3MT ASH2L ATF3 ATG7 ATMIN ATP10B ATP11A ATP1A1 ATP1A2 ATP1A4 ATP2B4 ATP5F1A ATP6V1E1 ATP7B ATXN10 ATXN1L ATXN7L3B AUH AUTS2 AXIN2 BAG2 BAG3 BBC3 BCAR1 BCAS3 BCL11A BCL2L11 BCL2L13 BCL6B BFAR BFSP1 BICD2 BIK BMP8B BMS1 BNIP3L BRD3 BZW2 C14orf132 C17orf58 C19orf47 C1D C1GALT1C1 C1QL2 C1S C1orf174 C1orf74 C2CD2L C2CD4B C2CD5 C3orf52 C5orf15 C5orf63 C8orf44-SGK3 C8orf76 C9orf153 C9orf85 CA8 CALU CARS1 CASS4 CAVIN1 CBL CBX4 CBX8 CCDC117 CCDC127 CCDC34 CCIN CCNB1 CCNDBP1 CCNG1 CCNL1 CCR6 CD200 CD40 CD83 CDC25A CDC42SE2 CDCA7 CDCP1 CDH1 CDKN1A CDKN1B CDO1 CEBPB CECR2 CEL CENPH CEP95 CERK CERS6 CES1 CFLAR CHAC1 CHADL CHAF1B CHCHD4 CHD1L CHD2 CHEK2 CHP2 CHPT1 CHRNA7 CLDN9 CLP1 CMAS CNIH1 CNTNAP3B COL23A1 COL7A1 COPG1 COQ5 COQ7 CORO2A CPEB1 CRYZL1 CSRNP1 CSRNP2 CTCF CTH CTNND1 CTNND2 CTNS CTSL CYFIP1 CYP26C1 CYP2B6 CYP2W1 CYSRT1 CYTH1 DAAM2 DAND5 DAZAP2 DCAF4 DCAF7 DCTD DDIT3 DDIT4 DDX6 DEPP1 DERL1 DET1 DHRS7 DHTKD1 DIAPH3 DIDO1 DIMT1 DKK3 DLG5 DLK2 DLL1 DLX4 DMTN DNAJC19 DNAJC21 DNMT3B DPH5 DPYSL2 DQX1 DR1 DRG1 DTX4 DYNLT4 E2F7 EARS2 EBLN2 EBPL EDN1 EEF1A1 EFCAB11 EFNA1 EFNB1 EFR3B EGLN3 EID2B EIF2S2 EIF3D EIF4H ELF3 EMC3 EML1 ENO3 ENOPH1 EP400 EPDR1 EPHB2 EPHB3 EPN3 EPS15 ERBB3 ERICH1 EXOC3L4 EXOC7 EYA2 F2 F2R F2RL3 FAAH2 FAM110C FAM124B FAM167B FAM169A FAM174A FAM180B FAM209A FAM3C FAM43A FAM90A1 FAM90A10 FAM90A7 FANCF FARP1 FBH1 FBXL7 FBXO21 FBXO22 FEN1 FEZ1 FFAR4 FGF21 FGF8 FKBP9 FLCN FLNC FOXD4 FOXJ1 FOXJ3 FOXK1 FOXK2 FOXL1 FOXL2 FOXN2 FRAS1 FRMD4A FRMD5 FTO FUCA1 FUT6 FXYD2 FXYD3 FZD7 GABARAPL1 GABRE GADD45B GADD45G GALM GAP43 GBX2 GCLM GDF15 GGCX GHRHR GIN1 GINM1 GINS3 GJD4 GLUL GMFG GMPR2 GNAL GNAS GNB5 GNPDA1 GOLGA6L9 GOLGB1 GORASP2 GPR107 GPR155 GPR19 GPR62 GRB10 GRHL3 GSG1 GSPT1 GSR GSTA4 H1-2 H4C1 HADH HADHB HAMP HARS2 HBE1 HDAC5 HDDC2 HDGFL2 HDGFL3 HEATR6 HEMK2 HEPH HES5 HEXB HGSNAT HIP1R HKDC1 HLA-DOA HMGCS1 HMGN4 HMGXB4 HNRNPA2B1 HNRNPH2 HOXB2 HOXB3 HPS4 HR HSBP1 HSCB HSD17B6 HSD17B7 HSPA2 HSPB8 HTATIP2 HUS1B HVCN1 ICAM4 ID2 IFT54 IGBP1 IGF2R IKBKB IL11 IL22RA1 ILDR1 ILF3 INKA1 INKA2 INSM1 IP6K2 IRS1 IRX4 IRX5 ISLR2 ISOC1 IST1 ITGA10 ITGB1BP2 ITGB7 JAM2 JKAMP KANK1 KANK3 KAZALD1 KCNK1 KCNK17 KCNN4 KCNQ2 KCNS3 KCNT1 KCP KCTD10 KCTD14 KCTD15 KDM3B KDSR KHDC4 KHNYN KIAA0586 KIAA1191 KIAA1671 KIF1B KIF20A KIF5A KIF5B KIFC2 KLC1 KLF11 KLF17 KLF6 KLHL18 KLK2 KMT2E KRABD2 KRT15 KRT76 KRTAP10-9 KRTAP12-2 KRTAP4-8 L2HGDH LAMA5 LAPTM4B LARP6 LAT LAT2 LCMT2 LCN15 LDHA LDHAL6A LEPROT LEPROTL1 LGI4 LGMN LGR6 LHX1 LIF LIG3 LIPA LOC389831 LOC400499 LPCAT1 LRIG1 LRP2 LRRC37A2 LRRC37A3 LRRC59 LRRFIP1 LRRFIP2 LSP1 LTBP1 LYN LYPD1 MAB21L4 MACF1 MAFB MAGEA6 MAML1 MAP2K1 MAP3K20 MAP3K9 MAP7 MAPK1 MARCKS MAST4 MCUB MDFIC MDH1 MDM4 MEAF6 MEAK7 MED12 MED15 MED20 METTL21A MIA MIPEP MISP MLPH MME MNX1 MOG MORC2 MORF4L2 MORN4 MPC1 MPRIP MRAP2 MREG MRFAP1 MRPL38 MRPL57 MRPS16 MRPS27 MRPS30 MRPS5 MSH2 MSN MT1B MT1E MT1M MTARC1 MTERF3 MTFMT MTHFD1L MTHFD2 MTX2 MVB12A MXD1 MYH14 MYH9 MYL10 MYO10 MYO1A MYO1C MYORG N4BP3 NANOS3 NCAPD2 NCOA6 NDRG3 NECTIN4 NEDD9 NELL2 NEURL1B NFATC1 NFATC4 NFS1 NHLH2 NIBAN1 NID1 NIF3L1 NLRP2 NLRP3 NOMO1 NOTCH2 NOX4 NPC1 NPEPPS NPFF NPL NPPB NPTN NRG2 NSD2 NSFL1C NSMCE4A NUP42 OAT ODF2L OLFM1 OLIG1 OR1D2 ORC6 OVOL1 PADI6 PAFAH1B1 PAIP2B PARD6G PARL PARP12 PARP16 PARP8 PATJ PCCB PCDHA12 PCDHB15 PCDHB16 PCDHGA2 PCLAF PCNX4 PCOLCE2 PCTP PCYOX1L PDE4DIP PDE6D PDE9A PDIA6 PER2 PEX19 PFKFB2 PFN2 PGK1 PGM1 PHC1 PHF2 PHF20 PHF21B PIGL PIH1D2 PIP4K2A PIR PITRM1 PJA1 PLAAT2 PLCH2 PLEKHB2 PLEKHG2 PLEKHH3 PLK2 PLK3 PLPP5 PMP22 PNMA1 PNMA8A PNO1 POLR1E POLR2D POLR2K PON2 POP1 POU3F1 POU3F3 POU3F4 PPIA PPIAL4G PPL PPME1 PPP1R27 PPP2CA PPP2R2A PPP2R2D PPP3CC PPP4R2 PPP4R3A PRAC1 PRAMEF12 PRCP PRDX3 PRKAG1 PRKAR1A PRKRA PRMT2 PRMT6 PRNP PROSER3 PRPS1L1 PRPSAP1 PRRC1 PRRC2C PRRT2 PRSS56 PRXL2A PSAT1 PSEN1 PSMD10 PSMF1 PTGFRN PTGIS PTGR1 PTK2B PTMA PUDP PXDN PXYLP1 PYCR2 QKI QSOX2 RAB11FIP4 RAB9A RABGAP1 RABL2B RAC1 RAD51 RAN RAPGEF3 RASSF6 RBBP4 RBFOX2 RBM10 RBM39 RBM43 RBP5 RCAN3 RCL1 RCOR1 RDH14 RECQL5 REM2 RFC5 RFFL RFLNB RFPL4A RFX5 RFX8 RGMB RGN RGS16 RHBDD1 RHEX RHOB RHOQ RIOK3 RIPK4 RIT2 RMND5A RNF114 RNF149 RNF180 RNF34 RNF4 RPA2 RPL28 RPL6 RPP38 RPS23 RPS24 RPUSD4 RRAD RREB1 RTCB RUBCN RUNDC1 RUVBL1 S100A2 S100P SACK1D SART1 SBSN SCAF4 SCAF8 SCARF1 SCD SCFD2 SCG5 SCN3B SDHA SDHAF3 SDHD SEC14L1 SEC23B SELENOT SEMA4F SEMA6C SEPTIN14 SERPINB6 SERTAD1 SETD4 SETDB2 SF3A1 SF3B2 SFRP1 SFT2D3 SGK1 SGSM2 SH2B3 SH3BP4 SHMT1 SHOX SHROOM4 SIAH1 SIGLEC16 SIK3 SIMC1 SIRAL1 SKP2 SLBP SLC10A4 SLC13A4 SLC15A4 SLC16A12 SLC19A3 SLC25A15 SLC25A17 SLC25A20 SLC25A51 SLC2A3 SLC2A6 SLC32A1 SLC35A2 SLC35E1 SLC35E4 SLC35F2 SLC36A1 SLC37A3 SLC38A6 SLC39A11 SLC39A5 SLC49A4 SLC52A1 SLC5A5 SLC66A1 SLC6A6 SLC7A1 SLF2 SLFN5 SLU7 SMG8 SMIM14 SMIM19 SNCA SNRPA1 SNX27 SOST SOX13 SP5 SP6 SPACA6 SPATA24 SPATA31A1 SPCS2 SPIN2B SPRING1 SPRY2 SQLE SRD5A1 SRP68 SRPX SRSF2 SSC5D SST ST13 ST6GAL1 STARD3NL STAT3 STAT5B STIM2 STIP1 STK10 STMN1 STRA6 STRADB STXBP6 SUFU SUGCT SUGT1 SUMO3 SUN1 SYN3 SYNGAP1 SYNJ2BP SYT1 SYTL1 TAF4 TAF5L TBC1D22B TBL1X TBL1Y TBP TCEAL7 TCEAL9 TCERG1L TCTN3 TENT4A TESMIN TET1 TFAM TFAP2C TFB1M TFG TFRC TGFBI TGIF1 TGS1 THADA THAP3 THOC5 TIGD3 TIMELESS TIMP2 TIPE1 TLK2 TM9SF2 TMBIM4 TMCO4 TMEM128 TMEM167A TMEM230 TMEM40 TMEM43 TMEM89 TMEM97 TNFRSF14 TNS3 TP53BP2 TPM1 TRA2B TRAM2 TRAPPC10 TRAPPC3L TRIL TRIM14 TRIM32 TRIM58 TRMT2B TRO TRRAP TSG101 TSPAN14 TSPAN3 TSPYL1 TTC28 TTPAL TUBGCP4 TUG1 TXNDC12 TYMS UBE2A UBE2E3 UBE2G1 UBQLN2 UCN2 UGT3A2 UNC119B UNC80 UPF2 UQCC1 URB1 URI1 USH1G UTP18 UXS1 VAMP2 VAMP3 VAX2 VDAC1 VDR VGF VHL VPS26C VPS39 VSTM1 WDR53 WDR74 WDR82 WIPI1 WNT10A WNT11 WNT2B WNT3 XPNPEP1 XRCC3 YARS2 YTHDF1 YWHAE YWHAH ZBTB39 ZBTB46 ZBTB7C ZC2HC1B ZC3H7A ZCRB1 ZFAND3 ZFP36L1 ZFYVE26 ZNF134 ZNF207 ZNF248 ZNF273 ZNF322 ZNF395 ZNF410 ZNF44 ZNF445 ZNF526 ZNF625 ZNF629 ZNF644 ZNF667 ZNF671 ZNF697 ZNF740 ZNF746 ZNF763 ZNF786 ZNF799 ZNF830 ZNF865 ZSCAN5A
Column: srep32753-s4.xls-Table_S3-Unnamed_1
Caption: Supplementary Data Table S3

Genes (252): ACTA1 ACTL7B ADAMTS4 ADM AGMAT ALDH3A1 ALDOC ANGPTL4 ANKK1 ANKRD34A ANKRD37 AOC3 ARHGAP9 ARID5A ARL14 ARL4D ASB2 ATF3 ATP2A1 ATP4A AUTS2 BAIAP2 BAIAP3 BIK BNIP5 BRINP2 C11orf96 C12orf57 C1orf162 C6orf141 CARD6 CARD9 CBLN3 CCDC80 CCL25 CD247 CEBPA CFAP69 CH25H CHD5 CKMT2 CLBA1 CLCN2 CLEC4A COL23A1 COLEC11 COLQ CRISPLD2 CRTAC1 CSF3 CXCL1 CYP1A1 CYSRT1 CYTH4 DBR1 DDIT3 DEPP1 DGAT1 DHX57 DHX58 DKK1 DNM3 DUSP5 DUSP6 EDN1 EGLN3 EGR1 EGR2 ELF3 ELMO3 ENO3 EOMES EPHB3 FAM222A FAM43A FAM90A1 FAM90A7 FGFR3 FHIT FOS FOSB FRG2 FRG2B FRG2C GABRE GAD1 GADD45B GADD45G GBX2 GDF9 GLI1 GLYATL1 GNAT2 GOLGA6A GOLGA6C GOLGA6L10 GOLGA6L9 GOLGA8A GOLGA8F GRM2 GSG1 H2AJ H2BC18 HBA2 HBEGF HCST HES6 HIC1 HIGD2B HOXD1 HSPA2 IER2 IFFO2 IHH IL10RA IL11 IL23A IL4I1 INHBA IQCN IRAK2 IRF1 IRF4 ITGA10 ITIH1 ITIH3 IZUMO1 KAZALD1 KCNK5 KIF25 KLHDC8A KRTDAP LAMA2 LFNG LHX1 LILRB3 MAFF MAGI2 ME3 MFSD2A MIA MICALL2 MMP1 MNMIP1 MR1 MST1 MYH3 MYH7B MYL11 NEK2 NEUROD2 NEUROG2 NFE2 NFKBIZ NPTX2 NR4A3 NRAP NRARP NRN1L ODAD1 OVGP1 OVOL1 PADI1 PCDH10 PCDH19 PCDH8 PDE4D PFN4 PGF PGPEP1L PHEX PHLDA2 PIM2 PJVK PLAU PLEKHO2 PLK2 PLK5 PPP1R13B PPP1R3C PRAM1 PRDM1 PSG8 PTGER4 PVRIG RAB33A RAE1 RASD1 RCBTB1 RFPL4A RGS2 RHOH RHOV RPGRIP1 RPL3L RRM2 RSRP1 SAP25 SBSN SEMA7A SERTAD1 SLC17A9 SLC25A25 SLC5A10 SLC6A12 SLC9A1 SMG1 SMIM5 SMPD3 SMPX SNAI1 SOCS1 SP6 SPACA5 SPATA9 STARD5 STC2 TBX21 TCEANC TDRD6 TENM2 TENT5C TEX14 TMPRSS9 TNF TNFAIP3 TNFRSF12A TNFSF9 TPRN TRAF1 TRIM15 TRIM43 TRIM46 TRIM66 TUBA4A TUBB3 TUFT1 UNC5CL USP17L2 VAMP1 VASN VGF VWCE WDR74 WDR90 ZAR1L ZFP36 ZNF132 ZNF296 ZNF597 ZNF878 ZSCAN10
Column: srep32753-s2.xls-Table_S1-Unnamed_1
Caption: Supplementary Data Table S1

Genes (32): BIK COL23A1 CYSRT1 DDIT3 DEPP1 EDN1 EGLN3 ELF3 ENO3 EPHB3 FAM43A FAM90A1 FAM90A7 GABRE GADD45B GADD45G GBX2 GOLGA6L9 HSPA2 IL11 ITGA10 KAZALD1 LHX1 MIA OVOL1 PLK2 RFPL4A SBSN SERTAD1 SP6 VGF WDR74
Column: srep32753-s3.xls-Table_S2-Unnamed_1
Caption: Supplementary Data Table S2

Paper: PMC5015059
